Paper: PMC13727482
Source: Rummagene, which extracts columns of genes from supplementary tables. Genes are given as human symbols even where the study used another organism, and not in the table's order.

Column: SupplementaryFile1.docx-0-Markers
Genes (6): CCR2, CCR5, CD163, CD38, CD40, CX3CR1
